Paper: PMC12827487
Source: Rummagene, which extracts columns of genes from supplementary tables. Genes are given as human symbols even where the study used another organism, and not in the table's order.

Column: 41392_2025_Article_2531.nxml-Table_1-Gene
Genes (24): ACE ADRB2 AGT APLN APLNR CYBA CYP11B2 EGLN1 EPAS1 FAM149A GSTM1 GSTP1 GSTT1 HIF1AN HSPA1A HSPA1B NOS3 PPARA SENP1 SFTPA1 SFTPA2 TH TIMP3 VEGFA
